Source: Rummagene, which extracts columns of genes from supplementary tables. Genes are given as human symbols even where the study used another organism, and not in the table's order.

Genes (15): BAGE BPY2B CD24 CDY2A DAZ2 DDX3Y EIF1AY HSFY2 KDM5D NLGN4Y TBL1Y TGIF2LY TSPY3 VCY ZFY
Column: 12958_2019_Article_465.nxml--Comparison_between_groups
Caption: As Table **3**  Male specific Y chromosome (MSY)-linked coding genes showing differential expression (≥2-fold at P < 0.05) in microarray (MA), RNA-seq (RS) and qRT-PCR (RT) experimentsMAFCON vs ICONCD24CDY2AEIF1AYKDM5DNLGN4YTGIF2LYTSPY3VCYXKRY2ZFYFOE vs IOEBPY2BHSFY2PRKYTBL1YFCON vs FOEICON vs IOEBAGEDDX3YDAZ2

Genes (8): BAGE CD24 DAZ2 NLGN4Y PRY2 TSPY3 VCY ZFY
Column: 12958_2019_465_MOESM2_ESM.docx-1-Gene_symbol
Caption: stage IV, ovarian endometriosis, fertile; IOE, stage IV, ovarian endometriosis, infertile. 1data archived at GSE1**2**  Table S2. List of genes with their microarray expression levels from very low (− 3.5) to very high (5.0) in the different groups. (DOCX 43 kb)

Genes (8): CD24 EIF1AY KDM5D NLGN4Y TBL1Y TMSB4Y VCY ZFY
Column: 12958_2019_465_MOESM2_ESM.docx-8-Gene_symbol

Paper: PMC6375207
